Paper: PMC12162729
Gene lists read by software from the paper's tables and supplementary files (Rummagene). Names were converted to human gene symbols, whatever the organism studied; row order is not kept.

Column: fnins-19-1449354.nxml-Table_2-Genetic_marker
Genes (13): FMR1, MECP2, HTT, DTNBP1, SLC6A3, CACNA1C, GRIN2B, CHRNA4, COMT, ZNF804A, APOE, DRD4, CNR1
